Paper: PMC9216721
Source: Rummagene, which extracts columns of genes from supplementary tables. Genes are given as human symbols even where the study used another organism, and not in the table's order.

Column: nihpp-2022.06.16.496324v1.nxml--Symbol
Caption: with 104-fold increase, followed by TNF-c (Lymphotoxin beta, LTB), with 32.8-fold change (Figure 3, **Table 1**)  Differentially expressed genes in MOI 0.1-infected HBMEC cultures at 24 hpiRP11–298I3.3ANKRD36CUSF3SMG1NFKB2ELF3EFNA1EBI3ICAM1C3NFKBIACCL2BIRC3ZC3H12ARELBAC010646.3IL6TNFAIP3TNFAIP2CXCL2TNFSF18CXCL1CXCL3CCL20PTX3LTB
Genes (24): CCL20, NFKBIA, CXCL3, TNFSF18, CXCL2, CCL2, RELB, EFNA1, LTB, ZC3H12A, IL6, TNFAIP2, SMG1, TNFAIP3, ICAM1, PTX3, USF3, EBI3, ANKRD36C, CXCL1, BIRC3, NFKB2, ELF3, C3
